Gene lists read by software from the paper's tables and supplementary files (Rummagene). Names were converted to human gene symbols, whatever the organism studied; row order is not kept.

Genes (26): PSMA7, CAP1, CRYAB, PSMA3, FKBP4, SCIN, S100A9, STIP1, PSMB7, GAPDH, HSPBAP1, HMGB1, PSMA4, OSGEPL1, PSMB6, NQO1, UNG, EEF2, PSMB4, S100A8, LACTB2, PSMC2, MTAP, HSP90B1, G6PD, HSPA1A
Column: 1476-4598-13-157-S2.docx-0-Gene_name
Caption: phospho-proteome of SKBR3-par and SKBR3-L cells was compared using a combination of phospho-protein enrichment, **2**  Additional file 2: Table S1Phosphoproteins in SKBR3-L compared to SKBR3-par cells. List of identified phosphoproteins with ≥ 1.2-fold increase or decrease in levels in SKBR3-L compared to SKBR3 cells  Click here for file

Genes (24): MTAP, PSMA4, S100A9, PSMA3, PSMB6, FKBP4, HSPBAP1, HMGB1, NQO1, PSMB7, PSMB4, OSGEPL1, HSP90B1, GAPDH, STIP1, S100A8, PSMC2, G6PD, LACTB2, CAP1, EEF2, PSMA7, UNG, SCIN
Column: 1476-4598-13-157-S2.docx-0-Ensembl_id

Paper: PMC4230643
